Paper: PMC9822106 (part 106 of 178)
Source: Rummagene, which extracts columns of genes from supplementary tables. Genes are given as human symbols even where the study used another organism, and not in the table's order.

Column: pcbi.1010761.s009.xlsx-Epi_GEMs-V3767
Genes (45): ZNG1B, TBKBP1, HK2, ARMCX5, CYTL1, CAV1, ITPRIPL1, NSMAF, KCNMA1, NFE2L3, PFKFB3, PKIB, POU2F2, CREB1, POLK, VCAN, HIPK2, COL6A1, GTPBP2, PLXNB2, CD28, LRRC75A, TIFA, SLC17A5, ZNF329, PDGFB, BTAF1, RASGRP1, SSBP2, PHACTR4, MSLN, HSPA6, SIGLEC10, CSTF2T, TSC2, NBEAL2, TUBB2B, ERO1B, IL12RB2, ITPR2, NOTCH3, CLK4, MBTD1, EIF4E3, RFESD

Column: pcbi.1010761.s009.xlsx-Epi_GEMs-V3768
Genes (41): STX17, GTPBP2, MAOB, CNPPD1, GOLGA8B, DYRK1A, CLEC11A, AHCYL2, GIPR, ZDHHC7, GABARAPL1, L1TD1, CBX4, EFR3A, SDCBP2, RAI14, LEAP2, TCP11L2, B3GALT4, OSBPL10, CLSTN1, CARNMT1, HMOX1, GDPGP1, SIMC1, FOXK2, PPP3CB, STAMBPL1, TMLHE, ARHGAP19, ZNF700, MIS18BP1, TTL, CDH13, USP28, GFOD1, DYNLL2, ZNF780B, ASPSCR1, RNF157, RANBP6

Column: pcbi.1010761.s009.xlsx-Epi_GEMs-V3769
Genes (43): TET3, ZDHHC20, GCLC, IGFBP2, RBM26, CCDC82, SDCBP2, ZNF296, NIBAN1, TMEM168, MAN2C1, GLYR1, PAK1, CERK, HNMT, CBFA2T2, MUC16, MRGPRF, FURIN, GADD45B, ZNF225, TSC1, NBPF14, HIF1AN, GCSAM, HDAC4, IDNK, ZNF74, TLR5, GATA2, HSDL1, SIN3B, RBM34, BGN, IL10, MMP10, DDX51, DERL3, SEC24D, REL, EID3, PXK, TOP3A

Column: pcbi.1010761.s009.xlsx-Epi_GEMs-V3770
Genes (43): RPAP2, SOBP, UIMC1, APOL3, SECTM1, SMAD1, ITPR1, KIDINS220, USP12, URI1, SFXN3, CATSPER2, RAF1, GJA4, DRC12, CCL3L3, TNNC2, CXCL2, ZNF510, PRKACA, ZNF254, MLXIP, NCOA4, ABHD14A, FLOT2, RBM15, ETV1, FBF1, RAPGEF6, ZNF75A, SGF29, SLC25A24, DHX40, CCL2, SCAI, AKAP10, TAB2, PPP1R3F, PFKFB4, FBXL20, GGA3, TYMS, ITGA6

Column: pcbi.1010761.s009.xlsx-Epi_GEMs-V3771
Genes (46): SPOPL, AMPD2, NPC2, DMGDH, ATP11B, OGG1, RAB24, TNF, IPO8, B3GNT2, PAEP, TADA2B, YBX3, PFKFB4, ZBTB39, RBM12, ZXDC, PITPNC1, TNFRSF12A, UBR2, SLC18B1, COL6A1, ZNF182, DNAJB4, TRPM7, TFEC, SYNJ2BP, OPN3, TCTN3, IFIT1, NR3C1, RBM14, DAPL1, SERPINB2, DENND3, IGF2R, PDK1, ETNK1, SIRPA, CRYAB, JDP2, B4GALT1, CLK2, PABPC3, SH2B1, ZMIZ1

Column: pcbi.1010761.s009.xlsx-Epi_GEMs-V3772
Genes (43): UBA1, SLC16A3, NMT2, CGRRF1, AGER, KLF4, LHPP, TC2N, CXorf38, COLEC12, KAT6B, MMP17, PDP2, FOXK1, ZNF75D, NINJ2, FAM13A, RAB11FIP2, COL17A1, SGK3, RIC8B, JOSD1, POSTN, SERINC5, GRAMD4, ECD, SEC24D, CD244, NBPF9, CCDC191, ZNF384, MRTFB, COQ7, MCAM, CD302, ZNF587B, ID3, CCR6, KCTD12, AURKB, TMEM245, ZNF33A, GNB5

Column: pcbi.1010761.s009.xlsx-Epi_GEMs-V3773
Genes (37): PCIF1, NUP153, NEK4, H2BC11, C17orf67, CCDC32, C1S, CHD7, TNRC6C, PCBP3, RUNX2, SLCO4A1, GABBR1, FCER1A, ZDHHC18, SNX10, AK9, CGRRF1, AQP1, MAP2K4, INPP5F, GALNT1, SLC38A7, COL6A2, TMEM71, TAF1A, P4HA2, PGGHG, PDE4A, FBRSL1, SMAD7, PBX4, DPEP2, IL4R, CCDC152, CHMP7, MRPL1

Column: pcbi.1010761.s009.xlsx-Epi_GEMs-V3774
Genes (40): WDR89, CUL3, TSPAN7, OLFML3, UBXN2A, TNIK, ENG, TSHZ3, TBC1D15, CYP1B1, HERC6, LRP2BP, ZNF654, TSPOAP1, PLPP3, ABTB3, ZNF134, VPS53, MAFF, TXK, SPRY1, ACTL8, FBRS, SLC25A20, SH3TC1, IL6, FOSB, CAMK1D, TVP23C, CCDC159, SSBP2, SWAP70, RBM12, GDF15, PRSS22, CD226, IRAK2, SRF, SLC25A26, ZCWPW1

Column: pcbi.1010761.s009.xlsx-Epi_GEMs-V3775
Genes (41): LAYN, GAS7, KLF10, ERO1A, LZTR1, PSMA6, CLEC4A, CRTC3, UBE3D, BRD1, KLK6, KDM4C, CCL18, DOCK11, KBTBD8, SS18L1, IL1R2, GSTM3, HELZ, FAM193B, PITPNM1, ZMYM3, NCDN, ZBTB49, FBXL3, ZNF217, CD9, GOLGA4, NTRK2, PLK1, PTGS2, TMEM63A, MSL2, KANSL1, SLC35A3, FAM193A, EXOC1, TIAM1, SETDB1, RHOV, BTG2

Column: pcbi.1010761.s009.xlsx-Epi_GEMs-V3776
Genes (45): BRD3, ATXN1, ZMYND11, RBM45, ERCC6, GSN, SFR1, NR2C2, GPR65, POU2F1, SELL, HGSNAT, H1-0, ACKR4, MTO1, NR1D2, BICC1, SUPV3L1, STAMBPL1, ELK4, APOBEC3A, HYCC1, GPR137B, RFX1, TLR2, PROB1, RUFY2, SH3BGRL2, ARL5B, NIBAN3, SERTAD3, MTMR12, SPMIP8, PAQR8, DMAC2L, PTPRG, PGAP3, AP4B1, SPRY1, CPVL, TAF1, CLCN5, ZNF780B, KLF16, UBXN11

Column: pcbi.1010761.s009.xlsx-Epi_GEMs-V3777
Genes (46): HDIP1, NUDT17, SERINC2, TPCN1, ZBTB34, HDAC9, CXCL1, HSH2D, OTULIN, ASPM, CXXC1, SGMS1, TSC22D2, PBX4, NBL1, TTC12, USPL1, MESP1, MBNL3, MAVS, TTC9, IGSF8, RRAGB, DBF4, ZNF222, MRPL53, UNC13D, NCBP3, MMP25, TCF7L2, TLE4, IREB2, WHAMM, APC, KLF11, LSM14B, SLC25A42, ZNF675, SIDT2, STK36, DPP8, PEX26, MMP17, MFAP5, FSCN1, TMEM192

Column: pcbi.1010761.s009.xlsx-Epi_GEMs-V3778
Genes (46): SLC35E2B, ZSCAN9, NCDN, GSN, SNCA, EPS15L1, TAF6L, TMEM100, MYADM, LMCD1, IGF1, AKR1C2, PSPC1, ZNF317, CACNA2D3, RPP21, HPGDS, CPE, GDAP2, VPS54, GPHRB, S1PR2, SLC20A1, CIITA, RGPD5, KCNK6, ACTA2, ZBTB44, CLEC4D, EPG5, APP, HSPA6, ELK3, C2orf69, AKAP8L, IPO8, RNF4, MEF2D, ANKRD44, RETREG3, MBTD1, CAMK1, SRGAP2B, TPD52, METTL3, HECA

Column: pcbi.1010761.s009.xlsx-Epi_GEMs-V3779
Genes (45): NUDT19, IFITM1, RGS3, YPEL4, BTN3A1, DCAF16, QPCT, LAMA3, PHF12, GNL3L, WWP2, NXPE3, ANTXR2, PATL1, SLC36A4, FAM8A1, SPARCL1, ZNF83, BANP, FXYD6, CD101, TMEM191B, RPS27, NR4A2, THAP1, SPOPL, DUOXA2, ZNF180, SYP, SPRR2G, SMCO4, CBR4, SULT1A3, ACADSB, ANGPTL2, CRTC3, NCOA3, G2E3, FPR3, ZNF527, IFIT3, KLF7, QSOX1, ENTPD4, AZGP1

Column: pcbi.1010761.s009.xlsx-Epi_GEMs-V3780
Genes (39): CCNY, H2AC25, VPS53, CCR4, PLK2, MIB1, CD40, ZNF182, STK26, MSI2, PIAS2, PANK4, SERPINB8, GRAMD4, C17orf67, CD81, NUP160, DENND2D, ADM, SRCAP, FGFBP3, AP5M1, NPLOC4, BDP1, DIS3L2, S100B, PRMT7, KCNJ2, MAP3K5, SPIDR, RAD51D, CACUL1, RAB27A, EML3, LRRC14, HUS1, AOPEP, MPRIP, ABHD2

Column: pcbi.1010761.s009.xlsx-Epi_GEMs-V3781
Genes (46): CLK2, ZNF383, TUBA1A, TSC2, ZNF467, CYP27A1, ACADSB, RHOV, CABLES2, GCLC, AKR1C3, CYP2R1, RIPK2, MAP9, FHOD1, EFEMP1, PIK3CG, C9orf72, CNST, INTS8, GSE1, IKBKB, SUGCT, RAB12, NUP58, ZNF554, ETV2, FOXO4, ESR2, APOM, SMIM14, F8A3, TMEM161B, VWF, LDLR, NUDT7, MMRN1, KIAA1958, EGR1, CHMP6, FAM217B, PDLIM5, TENT4B, IL23A, ASB7, SETD2

Column: pcbi.1010761.s009.xlsx-Epi_GEMs-V3782
Genes (42): UBQLN2, HAS2, ATP2A3, GSE1, RAB27A, TRAPPC9, ITPKB, H4C8, H2BC5, ADCK1, ZNRF1, TRAPPC5, DBF4, ZNF33A, ZNF75D, TMSB15B, CXCL16, ELF4, CISH, RND3, DUSP10, SLC38A7, FAM193A, MSI2, IDNK, TGFA, TENT2, CXCL8, NBPF19, YBEY, ZNF445, CDKN2D, LY6G5C, SELENON, TAF1A, SLC35E3, TBXAS1, EID2B, SEC24A, TNFRSF12A, CDC20, SHD

Column: pcbi.1010761.s009.xlsx-Epi_GEMs-V3783
Genes (45): WDR37, F2R, CYP24A1, TET3, SUPT20H, ZNF75A, RFESD, C2CD2L, KLHL24, LINS1, MTFP1, PAQR6, NPIPA1, ANKRD22, RAI14, MAST3, ZNF587, SRPX, AFF1, PLAUR, NBPF20, CLK2, COL5A2, USP7, SLC30A1, TMLHE, ELP2, PODXL, PMEPA1, RCBTB2, MAP4K4, ATP1B3, KLHDC10, PTGR3, DUSP2, PTPRJ, SETD5, SETD7, PDZD8, TRMT6, SULT1B1, ULK2, CYB5R5, MPP1, CYP27A1

Column: pcbi.1010761.s009.xlsx-Epi_GEMs-V3784
Genes (44): FABP5, IL4I1, STIM1, SNTB2, SFRP2, TDRD3, CXCL1, ITGB2, WWP1, C12orf75, FGR, EIF3C, PLEKHA2, CTSV, MMD, PM20D2, KIF3A, PCOLCE2, POLL, THAP7, NAALADL1, FOSB, ZFP30, MRPS31, CD86, RFX5, IFITM3, DBF4B, ZNF566, NOCT, SAXO6, MTHFR, SLC36A1, KLF4, NICN1, TMED8, GGA3, CLMN, THSD1, IQSEC1, RHOJ, CSKMT, FAM184B, BPGM

Column: pcbi.1010761.s009.xlsx-Epi_GEMs-V3785
Genes (39): TGFBR1, ZNF527, HS3ST1, ESF1, SGPP1, ATAD2B, CD8B, SMAD4, USP6, TPP2, EPHB6, TRIB1, SPMIP8, CCL4, GNG7, TNIP3, TMEM65, NOL9, FGFBP2, CSNK1G3, PREX1, ANKMY1, IRF5, ZNF10, FCF1, CD81, TNFRSF13C, ZNF160, PDP1, CLDN7, FURIN, PLAAT2, ZNF136, ZFYVE28, CD163, TSLIG3B, ASB1, CEPT1, EXOC6

Column: pcbi.1010761.s009.xlsx-Epi_GEMs-V3786
Genes (45): CAAP1, TIFA, ARL17B, ADRB2, ST8SIA1, PLCL1, NSUN6, CREBZF, ARMCX4, BCAS4, POM121C, MTERF2, EGFL6, RNF122, MAP2K7, PRKRIP1, POU2F2, LBH, FAM117A, MRTFB, ZNF184, RNF169, DGLUCY, ZBTB4, ZNF281, ANKRD13A, SRPX, ZNF18, ANKRD49, ZBED4, ARHGAP18, TUBGCP4, COQ10A, FAM177B, HOXB3, LPL, SNX18, PROB1, RPS27, ADPRH, KCNMB3, NOMO3, SIN3B, MTMR6, NGDN

Column: pcbi.1010761.s009.xlsx-Epi_GEMs-V3787
Genes (43): ACSL6, MBD3, PROX1, CD3G, ZNF707, P4HA2, EXOC8, TTC12, FEZ1, APC, LRRC75A, ANXA3, ATF5, TMEM192, TRIM41, POLG2, AKT2, EHF, CXCL6, APOL1, HUWE1, CAPS, ITPRIPL1, FBXO48, PPP1R14B, SMAD7, GADD45B, U2AF1L4, FOXN2, RPL7, ALPL, HEATR5B, TNRC6C, TAF13, FMNL3, ABCC1, KRIT1, ATG14, NEIL1, CBL, ZXDC, HSPA1L, TIPE1

Column: pcbi.1010761.s009.xlsx-Epi_GEMs-V3788
Genes (43): N4BP1, PODXL, GALNT11, VPREB3, AHI1, COA6, USP4, PLCB2, SESN3, PHLDA1, IGFLR1, AGAP2, TNFRSF11B, NFIL3, EID3, SESTD1, COG3, HACE1, EMILIN2, PUS10, TMEM60, PHC1, IFI6, IGSF6, BTG2, STC1, LENG1, CLK4, ATF7IP, HSPA6, PSMA6, MOB1B, WDR48, ARRDC3, AKR1B10, TNFRSF18, CIPC, BRPF3, FXYD6, PCMTD2, SMOX, ARRB1, GABRP

Column: pcbi.1010761.s009.xlsx-Epi_GEMs-V3789
Genes (45): VHL, CD69, LPGAT1, ZNF506, USP47, TNIK, KIAA0319L, NSUN5, SAMD4B, ANGEL2, GPR15LG, FZD3, CXCL3, IER5, CMTM4, SUCO, TGFBR1, S100PBP, FMNL3, PMS1, LEPR, POLD4, SMOC2, ZNF347, GNA15, GAK, ZBTB37, MCM5, GLCCI1, AGFG1, RAF1, GKAP1, TGM1, SCYL2, HTRA1, ATG7, TTC7A, MXRA8, GARRE1, ACP5, MEF2A, TSLIG2, PELI3, SERPINB7, FAM174B

Column: pcbi.1010761.s009.xlsx-Epi_GEMs-V3790
Genes (46): GLMN, LAPTM4A, KMT5B, TRIM4, PCYT1A, OMA1, DAPP1, TCF7L2, ID4, ARL4C, SOSTDC1, HSPH1, CEP57, GTF3C1, CRISPLD2, MAP3K14, FRY, H2AC8, EPCIP, MARCKSL1, ARHGAP19, EVI5, CLEC2D, KIAA1328, LGALS3BP, ELF4, KBTBD8, FAM199X, PDE4D, RPP21, COX7A1, APCDD1, EPM2AIP1, LPAR5, PPP2R5A, IL6R, VTI1A, ZNF518B, ZNF699, NRGN, ABHD15, PHACTR4, KLF2, KRT80, ITPRIPL1, CFAP20

Column: pcbi.1010761.s009.xlsx-Epi_GEMs-V3791
Genes (45): GLMN, NHLRC4, TBCCD1, PYGO2, LYRM7, CAPN12, ZNF787, GZMA, LTN1, GAPVD1, COL1A2, MTG1, LIPT1, CYSLTR1, IRAG2, CTC1, LETM2, KRT6C, SARM1, ICAM1, KANSL3, TAF13, STX16, CEP250, AHR, ZNF484, RAPGEF1, METAP1D, IL1RAP, SMCR8, CMIP, SERPINE1, CARNS1, CAPRIN2, AMIGO2, NR4A1, GAN, DPY19L3, XRN1, OTUD1, CD300LB, ARSB, SLC39A10, CLIP4, TRANK1

Column: pcbi.1010761.s009.xlsx-Epi_GEMs-V3792
Genes (46): SULT1C4, SPATA2L, LRBA, SH3YL1, BICD1, ARID2, IL1RN, EXD3, TOP2A, MT1H, METTL16, ZNF506, CUTC, METTL8, ZNF16, ARMC8, GMPR, DIPK2B, TUBE1, CYRIA, SLC6A16, CD7, NEXN, SPRR1B, NUMA1, WARS1, HES4, HOPX, QSOX1, CBFA2T2, EPS8, FUCA1, SEC24C, ZNF256, LTA4H, SNX14, VPS33B, RBM12B, PPFIBP1, S100A12, ADA, XKR8, RAB21, NRDE2, PHTF2, TAOK2

Column: pcbi.1010761.s009.xlsx-Epi_GEMs-V3793
Genes (44): LPAR5, CPA5, LMBRD2, KRT13, MED14, CCND2, ACAD8, IKZF3, FFAR2, SRF, TTC22, SPINT1, PARD6A, AQP3, CALD1, CABIN1, CBFA2T2, AUTS2, C2CD3, TMEM167B, SPATA20, CLCN5, KIF21A, KLHL21, UFL1, REM2, RMDN2, CACNB1, ZNF410, GPR141, VAV1, ANK3, USP32, TCTA, ACVRL1, NEFL, TMEM120A, CDC42EP3, UBR5, SPINK6, ACAA2, ICOSLG, FRYL, APMAP

Column: pcbi.1010761.s009.xlsx-Epi_GEMs-V3794
Genes (43): ADAP1, ARID4A, SLK, ASB7, CEP350, SP1, SH2D3A, MESP1, ZC3H6, PTPRJ, TARBP1, ZNF506, GDAP2, EP300, SORT1, ZC3H7A, ZNF546, SIN3A, GNA13, ARHGAP25, ZNF780B, CLEC16A, GZMB, MT2A, SELENON, GJB2, SLC7A6, ZNF7, ZNF589, STAT4, CFL2, AKR1C3, PID1, VCPKMT, ZNF559, PITPNM1, WRN, SHLD1, SMAGP, USPL1, NUP153, ELK4, PALM

Column: pcbi.1010761.s009.xlsx-Epi_GEMs-V3795
Genes (40): TSPAN4, EP400, GEMIN7, FOXJ2, APOBEC3D, DBT, PLEKHO2, USP11, NSG1, SIRT1, TRIM11, KBTBD3, SPON2, IL1R1, HILPDA, KRT16, LRRC69, CD59, CXCL3, L3MBTL3, SCRN2, ZNF266, TTC13, SVIL, EIF5A2, KLHL2, PBX3, CDYL2, TUBD1, TRIM23, BOLA2B, DOT1L, ZNF222, SAA1, ERO1A, DKK1, FPR2, DEFB4A, CDK17, CUTC

Column: pcbi.1010761.s009.xlsx-Epi_GEMs-V3796
Genes (43): PLAAT2, ZNF296, ZBTB2, TMEM255B, TAF1, CCL22, ARRDC4, MSLN, NIPBL, FABP5, BMAL1, KRTDAP, GARRE1, POLR2J2, P4HA2, NF1, ZNF33A, ANXA3, WASHC2C, SSBP3, HOXB4, MYO6, GRAP, KIAA1143, WDR44, PPP1R9B, IP6K1, SHISA2, TLNRD1, ANKMY1, GALC, APCDD1, ZDHHC6, PLAU, APAF1, WFDC2, SERPINB9, HGS, ATP2B4, EMILIN2, UGDH, ZCCHC7, KIF22

Column: pcbi.1010761.s009.xlsx-Epi_GEMs-V3797
Genes (44): ANKRD13A, SNRK, CTSV, TMEM154, NPIPB4, ST8SIA4, MT1E, SCYL3, ATAD2, ZNF451, DBT, MTMR12, TBKBP1, CEP295, TECPR1, MUC16, LGALS3BP, DCAF1, EXOC4, NRGN, NFAM1, PELI2, SESN3, SNAI1, FES, IRAK2, CHRNB1, EED, SLFN12, ZNF395, TCF7L2, NRF1, MFHAS1, ZNF468, MKNK2, CD55, TAS2R14, VPS45, ZBTB41, ACTN1, BTN3A3, NXPH4, FNDC3B, PTPRN2

Column: pcbi.1010761.s009.xlsx-Epi_GEMs-V3798
Genes (47): RAB31, GALC, SLC30A1, ADAM12, ZNF761, FAAP100, ATP10A, LPGAT1, CXCL3, PTGER4, FKBP11, POM121C, METTL17, ZFP14, KLF9, TRAPPC14, CXCL2, HSP90AA1, TNK2, SDR16C5, TRIM4, SCYL3, GKAP1, LINS1, NAP1L5, ETV7, CSTF2T, GATA2, MFAP5, ZNF142, TTC12, AGR2, ZNF564, MSI2, SLC25A35, TNC, ZYG11B, BCL11A, TTC21A, CCPG1, SPON1, NPRL3, IER5L, AGFG2, MPPE1, SLC31A2, ZNF441

Column: pcbi.1010761.s009.xlsx-Epi_GEMs-V3799
Genes (44): PPP1R3E, DMKN, BRD1, GCHFR, LMO7, RASA3, CCL22, ABCC10, MTF1, CENPV, RABL2A, HEATR3, MT1F, PNPT1, ASNSD1, BCAM, TNS2, UBA7, AGO4, TBCCD1, KYNU, S100A11, TENT4B, OTUD1, SSH1, LRRC37B, QPCT, ADAMTS10, CADM1, DSTYK, SENP6, ARAP1, RAB11FIP1, GLUL, WDR5B, ZC3H12D, GRHL1, NOMO3, MTO1, NBN, POLR1F, GSR, EEF1G, IL4R

Column: pcbi.1010761.s009.xlsx-Epi_GEMs-V3800
Genes (45): CLMN, NDOR1, LRBA, SERAC1, ARHGAP35, FCRLB, CKAP2, ZFP14, PDS5B, CREBBP, MYEF2, AKAP11, XYLT2, L3MBTL3, MEPCE, ANKMY1, RPS3, SLC2A11, NR1D2, H2BC11, SP1, BNIP3L, ZNF862, SYCE1L, ETFDH, SCAPER, NCOA1, ADM, CAMTA2, FCHO1, DMTF1, GADD45G, GCH1, TET3, TRIM46, HCAR2, REL, FAM24B, KANSL2, SOS1, CEP120, PHACTR1, MAN2B1, CNFN, SETD6

Column: pcbi.1010761.s009.xlsx-Epi_GEMs-V3801
Genes (45): ZNF569, ARHGAP12, ZSCAN25, NAF1, PALM, POLR2A, GATAD2B, PTPRN2, MICAL3, ITGA4, FADS3, F2R, ZNF507, RECQL, KSR1, PPP2R5A, ZYG11B, ANKDD1A, PGBD2, C2orf69, CEP85L, KHDC4, SOCS3, SLC38A7, STAM2, APH1B, DIS3L2, IL1RN, ASB7, CRLF3, SH2B1, ITIH5, ACOT7, NAA16, RNF44, NKRF, DDIT4, EML2, FST, CSRP2, RNGTT, NUAK1, ZNF398, PLAUR, ZNF597

Column: pcbi.1010761.s009.xlsx-Epi_GEMs-V3802
Genes (44): KIZ, FLT1, GTF2B, FILIP1L, LETM2, FLT4, UNKL, APOL1, ACSL4, TXNDC16, GEM, IKZF2, IRAK2, UHRF2, TTLL4, GPR160, PI4KA, ZNF891, AGGF1, KIF21B, NLRC5, MIIP, USP49, SIPA1L1, CNPPD1, AP2B1, MSI2, MARCKS, VIPR1, TRANK1, SLC9A9, RRM2, SAMD8, BLOC1S6, CAPS, TAGLN, ZNF568, CEP78, ZNF91, SMAD7, ZSCAN9, ADAMDEC1, KRABD2, FN1

Column: pcbi.1010761.s009.xlsx-Epi_GEMs-V3803
Genes (41): BCL3, ADAM15, NISCH, SETD2, LMTK2, NFKBIA, HDAC4, PCNX4, TESC, CPSF2, MAP3K7CL, JAK2, CENPB, TTC13, NCOA1, ZMYM3, AP5B1, ADGRL2, TNPO3, ASPSCR1, PARD6B, ZNF419, DENND4C, TRIM8, CACNA2D4, NFAT5, COA6, ATP2B4, RIC1, UBE4A, CNNM2, CXCL1, FAM110D, TNXB, ICE2, TSGA10, MGP, PRKD3, SETD5, PSAP, TMCC3

Column: pcbi.1010761.s009.xlsx-Epi_GEMs-V3804
Genes (48): SAMD10, THAP1, POLR1F, TAS2R4, PIGB, PFKFB4, RHOBTB3, PIK3R1, BCL3, DDX10, ATOSA, METTL4, NLRP3, PLCL2, ENDOV, ZNF292, ATP7A, ANKRD49, NFIL3, LILRA1, ATP2A3, CD302, ABHD18, SNAI2, CXCL9, PWWP2A, MAP3K7CL, IFRD1, C19orf47, PODXL, ITPRIP, MDM2, ANKRD17, PLA2G6, THAP6, BTG2, DAB2, TNFSF10, KAT6A, MTMR4, SLC9A6, CTDSPL2, PPP1R35, NADK, BCL2A1, RRM2B, PIGN, COQ10A

Column: pcbi.1010761.s009.xlsx-Epi_GEMs-V3805
Genes (43): PCSK1N, GALNT10, ZNF302, HSPA1A, OGFRL1, NIPBL, DCAF5, SLC15A4, LRRC2, MARK2, DOCK9, ZNF77, LYRM1, SYNGAP1, CYGB, KMT2B, ERCC5, DENND2C, ARRDC3, CCDC136, AGFG1, SIPA1L3, TNFSF15, HNRNPLL, MSL1, GPR132, DIDO1, MAGEH1, INSR, MICAL1, RNF24, AKT3, PCOLCE, TAPBPL, UGCG, CR1, NTRK2, PELI2, LYRM7, RBBP5, AHI1, LLGL2, ATP8A1

Column: pcbi.1010761.s009.xlsx-Epi_GEMs-V3806
Genes (43): SETD4, CLEC7A, GRK3, DDX19A, NF1, CNTNAP3B, FOXJ3, ITGA9, TTBK2, ELK4, SNRK, PRKAR2A, ZNF764, STARD4, KRT19, ZFC3H1, PNPLA2, CSTA, IL6R, PPP1R10, CLCN5, CLDND2, C11orf96, TMEM144, FGL2, L1TD1, YY1AP1, PLAGL2, TP53I11, RHEX, HOXB4, CCDC32, H2AZ1, GTF2H2C, DLEU7, MTHFSD, CALCRL, PROX1, PIGA, GLCCI1, FBP1, HHEX, ZNF740

Column: pcbi.1010761.s009.xlsx-Epi_GEMs-V3807
Genes (41): DUOXA2, TNRC6A, LRRC7, FHL3, AMDHD2, NTRK2, KIF19, ADAM12, PPP1R35, HSPBAP1, RBM27, GOLGA8A, AMIGO2, UNC13D, HUWE1, RBM48, TENT2, FBF1, PLVAP, MBNL3, EHMT2, ZFAND2A, TFRC, CAMTA2, ISLR, SERF1A, CRKL, MFSD8, RANBP2, CKAP2, CYSLTR1, FLT1, ZNF626, NSF, ZNF224, XPO7, SMAD3, ZSWIM1, TRIM13, ACER3, COL12A1

Column: pcbi.1010761.s009.xlsx-Epi_GEMs-V3808
Genes (39): INTS8, USP53, NPHP3, CYB5R1, FMNL3, GSDMB, TIA1, KIN, ZNF12, PAQR8, LTC4S, PYROXD2, ZSWIM1, ATM, BEX2, LDLRAP1, PRCP, ZNF561, SNAPC4, CCL21, INPPL1, YBX3, CDS2, IFI30, ZMYM5, PDE12, SERF1A, VCPIP1, BMAL1, IL4I1, PHC1, MR1, PRKCA, EFEMP1, EXOC6, VPS9D1, TCFL5, BCL9L, MYLIP

Column: pcbi.1010761.s009.xlsx-Epi_GEMs-V3809
Genes (43): PRRX1, SLC18B1, HILPDA, ZNF550, LACTB, NPRL2, CYTH3, EED, DDX39B, LCOR, PFN2, PANK4, ABL2, STK32C, CCDC180, NAB1, CCDC184, SERPING1, CHERP, ABCA1, ARHGEF26, LILRB3, SP140L, HEXD, LIPA, HAUS3, MX1, TRIB2, NEK7, PIK3CG, C12orf75, AASDH, MTHFR, KCNMB3, PATJ, SNX29, ARRDC2, PWWP2A, GEM, SEMA3B, SLC35E1, CYB561D2, COL15A1

Column: pcbi.1010761.s009.xlsx-Epi_GEMs-V3810
Genes (45): DDIT4, ZFP90, MX1, LRRK2, UBQLN2, DENND4C, SWAP70, ADAMTS10, RFX3, SFI1, R3HCC1L, JAG1, PREX1, BLK, AP4B1, SOAT1, CAMK1D, KLHL3, CAPN10, SERPINI1, TK1, ZNHIT6, VPS13C, ARSD, S100A7, RAB8B, C5orf22, MAP2K7, INTS6L, FKRP, MILR1, ATF7IP2, IL6R, PPIF, NBL1, KYNU, GSTA1, DNAJC16, KLF2, ZNF429, CNEP1R1, TDRD3, CNOT10, MGST2, FGFBP3

Column: pcbi.1010761.s009.xlsx-Epi_GEMs-V3811
Genes (40): SLC45A3, RLF, VIM, SLK, USP24, MAML3, CPM, UIMC1, FAM91A1, IRF7, STIM1, KLHL21, SLC30A1, INPP5A, ZNF76, SCG5, MLH3, NOL9, TOR1AIP1, AEBP1, HIPK2, MX1, HOOK3, RAB4B, SOX2, TUBGCP5, LMNA, GOLM2, PLEKHF2, TRIQK, MATN2, RBSN, SLC35E2B, NCCRP1, KBTBD11, IFIT3, FCHSD1, DYNLT2, ING5, BRF1

Column: pcbi.1010761.s009.xlsx-Epi_GEMs-V3812
Genes (41): CKS2, MCTP2, UBR5, HENMT1, DUSP10, ATF1, SHROOM1, ZNF121, PATL1, MAML2, DOP1B, NOCT, EXOC1, GK5, SENP6, TAF1C, CDK12, ETV7, EPHA4, ZSWIM8, RASGEF1B, MLLT3, RASA2, EVI5, C18orf32, KRT6C, TACC3, GNGT2, GCC1, SGSM2, MIA3, CIITA, CEP350, ZBTB48, ZNF124, TMEM131, UBASH3B, LAT2, LRRC75A, COA6, POFUT2

Column: pcbi.1010761.s009.xlsx-Epi_GEMs-V3813
Genes (40): CLN8, MUC1, ZNF821, AURKB, ZNF875, HEMK1, ZNF225, ZNF28, CDKN1C, CLDND2, MGRN1, POFUT2, TMEM191C, C19orf47, CCL5, ZNF77, HERC3, RSAD2, ZDHHC20, PPP1R14A, ALKBH6, LGR6, PLAAT2, REV3L, DENND1A, BEX4, BATF, ASB8, PRH1, POU5F2, PSPC1, TMEM106B, TGFA, PDP1, AHNAK2, BTG1, LRRC58, JMJD6, RLF, WDR59

Column: pcbi.1010761.s009.xlsx-Epi_GEMs-V3814
Genes (49): OTUD7A, SLC38A10, TNFSF4, GSTM3, ARHGAP11B, RALGPS2, PYGO2, SHLD1, RAMP1, ZBTB2, SLC2A3, JARID2, NOL9, ZNF790, ACTN1, CLCN6, RNASEK, PSPC1, MRPL10, KLHL18, KCNMB3, FAM174B, ZNF506, NFKBIB, LPIN2, ASXL1, C1QB, HEG1, TMEM167B, MICAL3, TNNT3, LRRC17, ZNF445, FAM76B, ECM1, HPSE, ZMIZ1, ZNF248, TRPM2, STXBP3, C1orf54, EML3, AMT, OTUD5, LYL1, ZKSCAN3, H2BC5, PPP1R12B, PHKG1

Column: pcbi.1010761.s009.xlsx-Epi_GEMs-V3815
Genes (43): RLN2, MDK, PHLDB3, CUL9, MARCKSL1, HELQ, CXCL5, LYPD3, UACA, QSOX1, SNIP1, PHKB, IER2, DEFB4A, TIGD1, IRF9, NCOA6, TRIM5, OLIG1, PUM1, TUBGCP6, TOP3B, RBM27, PABIR2, CDK17, TBCD, ZCWPW1, PLK2, PTAFR, RAD1, PECR, ABHD14A, ATG2B, KANSL3, GNA15, FST, ZNF439, TMUB2, BICRAL, SATB1, ANKMY1, NHERF2, RHOB

Column: pcbi.1010761.s009.xlsx-Epi_GEMs-V3816
Genes (40): TNFRSF10D, ARMC5, EMB, PRKACA, RAP1GAP2, ZNF567, C1QTNF3, TPRG1, TRIQK, SERPINB3, FSD1, JAG2, ZNF282, DUSP18, MTMR6, NFYA, FMO5, CEP295, SOX4, CDC14A, IRAK4, DPP8, MCTP2, SEC24B, ATAD2, DOP1A, GPX2, CD40LG, GAB1, PEX1, ACTC1, RCBTB1, CHD7, ASCL2, SYTL3, COL12A1, TMEM255B, DICER1, RAPGEF3, BACH2

Column: pcbi.1010761.s009.xlsx-Epi_GEMs-V3817
Genes (42): SLC39A8, NUP50, CNOT11, ZBTB25, BROX, TAS2R14, TFCP2, TLR5, PHLPP2, ZDHHC21, ATR, EMP1, YPEL2, ZSCAN5A, PLEKHG2, PRR7, ZNF211, EAF1, SETD1A, AKAP10, TARS3, ARIH2, PRIMPOL, MAPK11, TTC9, REC8, KIZ, TTBK2, REL, FAR1, MAP3K3, SLC12A6, MIDN, LOXL2, ADGRF1, SRF, RASSF3, RUNX1, RNF43, FHOD1, UBR5, TMEM245

Column: pcbi.1010761.s009.xlsx-Epi_GEMs-V3818
Genes (43): MAN1A1, ITGA5, CCSAP, MS4A4A, ZNF284, PLEKHM1, ZNF484, CD14, EFNA1, FBXL5, INSIG1, ZNF689, XRRA1, PBX2, MLLT3, ZNF230, CSRP2, SDC2, OPRM1, VAV3, TIGIT, MAP3K7, DENND6A, RAPGEF2, CYTH3, HERC2, CAVIN3, UXS1, HASPIN, RBM48, NF1, RRP12, CDKN1A, CXCL14, CACNA1A, DENND2D, ZC3H8, P4HA2, FBXO31, CD177, EXOC4, EXTL3, SETDB1

Column: pcbi.1010761.s009.xlsx-Epi_GEMs-V3819
Genes (40): OTULINL, SCN3B, HSPA6, LSR, PNP, LAX1, NPHP3, PLEKHA1, RSKR, CD70, AQR, SLC35A3, KLF9, STAC3, DPYD, DCAF16, ALDH2, FDXACB1, ANGPTL2, YTHDC2, NECTIN4, NR2C1, MAP2K4, CLIP4, TLR4, MRE11, PRDM15, C2CD3, HAL, BEX2, NQO1, ZNF302, SPRY1, ZNF552, RMND5A, TMEM158, CEP162, FCHO1, EXOC4, TNK2

Column: pcbi.1010761.s009.xlsx-Epi_GEMs-V3820
Genes (41): PLA2G7, ATXN2, TENT4A, ATF5, PRKRIP1, PPP1R14A, FOXJ3, JAK3, C16orf54, AEBP1, DENND6A, MASP1, FBXL20, FLVCR1, GXYLT1, TNIP3, TSPAN5, CD14, ATG16L1, NAA30, DHX40, DPYD, DCLRE1C, AGFG1, FAAP100, CREBZF, GATAD2A, SENP3, APLNR, CGRRF1, HSPH1, IL1A, RNF113A, PFN2, EGLN3, GON4L, TENT5A, NCBP3, MYADM, ZFAT, PAQR8

Column: pcbi.1010761.s009.xlsx-Epi_GEMs-V3821
Genes (41): ACOT4, PRDM8, TNFSF15, POLR2J2, APLN, OSBPL7, RAPGEF3, TNPO3, SOWAHD, CENPL, AP4E1, ALG13, RDH11, TAGLN, USP22, PRSS22, PGBD2, KCTD12, COCH, CPD, UPP1, ATG14, ASPHD2, MEMO1, DENND4A, PRDM15, TFR2, CDC14A, FAM184A, C5orf22, SLC26A2, SLC33A1, KHDC4, IFI6, APOOL, TCAF2, EXOC3, SUCO, DDX60L, C1QA, ZBED6

Column: pcbi.1010761.s009.xlsx-Epi_GEMs-V3822
Genes (45): SFSWAP, HARBI1, SMOC2, LAMC2, SMCR8, COL18A1, UBASH3B, ISLR, TCOF1, JARID2, SPMIP8, SLC38A7, BGN, ANKMY1, CST6, SLC43A2, UTY, METTL4, DOT1L, INPP4A, GSE1, B3GALT4, HYCC1, EMCN, PRR5, GCH1, ZNF561, ARIH2, ACSS1, CARF, RASGRP4, TRIB1, CD55, CLDN1, RUNX2, MRPL10, UGCG, ASS1, IFI44, RFLNB, XPO4, ZGLP1, EPM2AIP1, ZNF638, CITED2

Column: pcbi.1010761.s009.xlsx-Epi_GEMs-V3823
Genes (45): SS18L1, VPS11, C20orf204, COG3, VTI1A, HDIP1, MLLT6, RAB3GAP2, HERC5, STXBP5, RNF44, LIN37, CAMK2G, MXI1, ENTPD4, CDCA7, ASCC3, PRKACA, MIDN, GPR132, CLDN11, AHI1, GSE1, ZNF589, NTRK1, RBL1, ACADSB, H4C8, DGCR2, ZNG1E, FYRD1, DMGDH, DEGS2, GABPB2, ZNF692, SCAPER, CD68, ACTB, SNIP1, ZNF783, KRT13, IFI6, SPAG9, BTN2A1, LCOR

Column: pcbi.1010761.s009.xlsx-Epi_GEMs-V3824
Genes (43): TTL, ZNF839, PTPRE, STAT6, ZNRF2, RBM43, SYNC, ZNF182, MED15, KRT8, RAD54L2, DCAF15, FHIP2A, NEFL, GPATCH1, ZC3H18, THSD1, BTG1, MYC, SERPINB3, CD8B, KIR3DL1, DYRK1B, DAPK1, FXYD6, CSNK2A2, PXN, HIVEP2, CST6, AGK, MAP4K4, NKRF, ZNF217, KCTD20, TNKS, ELMO1, KAT6A, POLK, RALGAPA2, MIB1, ZNF527, SCAMP4, CXCL13

Column: pcbi.1010761.s009.xlsx-Epi_GEMs-V3825
Genes (43): ZNF708, ASPHD2, ITCH, ISG20L2, KLHL28, FBLN5, TBC1D10B, CDC42EP4, TRPS1, PLOD2, LST1, TLK1, KAT8, ZNF526, DCAF15, SH2D3A, PLXNA3, ENDOV, DUSP4, WDR26, ING3, MSLN, SPATA6, ANXA1, PRSS27, RPGR, NEDD9, DNHD1, ZFPM1, MTMR9, ALKBH6, APAF1, DNAJB4, RBL1, PDE9A, ATP8A1, APPL1, MMS22L, CXCL2, TIPARP, SEMA6B, ABCA2, INAFM2

Column: pcbi.1010761.s009.xlsx-Epi_GEMs-V3826
Genes (47): ATXN7L3B, JUN, LAX1, AP3M2, ZNF528, CENPT, OASL, KLHL25, TAF1C, SP4, MTMR9, KIAA0825, RGP1, HYPK, ZFYVE27, H2AC20, RRAD, RASA4, CRIM1, SELL, BTLA, RASSF4, TMEM100, KLHL28, NUMA1, DPP8, GCH1, BRCC3, MEMO1, XBP1, ARFGEF1, THAP6, SLC71A2, IGFLR1, PDLIM1, ETV7, SNTB2, KDM5D, MTM1, LATS1, SPATA20, SMARCA2, NEU1, ZNF107, QRICH1, GATAD1, SLMAP

Column: pcbi.1010761.s009.xlsx-Epi_GEMs-V3827
Genes (45): ZNF160, RNGTT, MFAP5, RLN2, TMEM176B, MX1, ZNF136, LPAR6, RBM45, RIC1, FAM13B, CAMK2D, MMAA, KCTD2, ZBTB33, OXR1, SGMS1, PHLPP2, DYNLT2, KIF21A, PDP2, NAGA, ZNF345, KCTD21, ANKRD37, ZNF273, HCK, QRICH1, WFDC1, CMPK2, BEX5, ASB8, STK39, RP2, ZNF429, ATAD2, ASCC3, GMEB1, DDX19A, FBXO21, PKHD1L1, XPNPEP3, FEM1C, PPP1R12C, TBXAS1

Column: pcbi.1010761.s009.xlsx-Epi_GEMs-V3828
Genes (45): ARMC5, SNX20, SETDB2, GOLGA4, INSR, C1GALT1, RNF170, TMEM167B, NRL, CLMB, ENTPD1, ARHGEF6, TRIM52, STXBP5, CGRRF1, STYX, HILPDA, PPP1R21, ATP8B4, WHAMM, ARMCX5, ITGA10, POLR2A, BLOC1S3, TRAPPC10, EPS15L1, ZRSR2, RIMKLB, RFXAP, SSH1, CALML5, DHX40, ERCC6L2, CD72, B4GALT5, CLDN15, SCYL3, H1-0, COL1A1, SNAI1, NAF1, U2AF1L4, RABL2A, PI4KB, MAN2A1

Column: pcbi.1010761.s009.xlsx-Epi_GEMs-V3829
Genes (45): SFRP2, KIAA0586, GOLPH3, MED16, CARD11, PCNX1, IER5L, ASXL1, UMAD1, SLC25A26, TMEM86B, ORC4, TBC1D2B, CPVL, ZNF445, SCRN2, ZNF765, WNT5A, MLKL, SEC24A, USP21, SMG5, PLCL1, LTB4R, GLE1, TBC1D4, OXR1, PCED1A, PCED1B, ZNF606, TMOD2, ZKSCAN1, CH25H, THBS4, NRIP1, KIF5C, ATG14, FZD10, PROX1, NICN1, KCTD21, MLLT3, VNN2, ZNF514, LGALS7B

Column: pcbi.1010761.s009.xlsx-Epi_GEMs-V3830
Genes (42): CCDC71L, ABCB10, HIRA, SERTAD2, KIFC2, ATP2B4, MAP2K7, UGGT1, STX12, FICD, SYNPO, MRNIP, ZNF80, DBF4B, RBM41, NADSYN1, ZNF142, EBLN2, LAMB1, HERC2, KLF12, NR4A1, WDR48, FES, STX11, NKAPD1, CLNK, AKT3, COL10A1, MXD1, CTSZ, PTGR3, SLC9A9, DTX3L, AFF1, ZFAND4, PIK3CA, DDX60, NLRP3, DENND2C, S100A9, TGFBR1

Column: pcbi.1010761.s009.xlsx-Epi_GEMs-V3831
Genes (44): SYNE2, RELCH, SMAD3, ETFBKMT, GALNT7, EP400, VCAN, BRD1, ZNF786, KIAA0586, ZNF26, ZNF544, MMEL1, ITPKB, PPP1R3B, C9orf72, SPATA20, KLHDC10, NELL2, FNDC1, GCLC, NACA2, FCRLB, GTSF1, PPM1K, DENND4C, KMT2C, ZNF493, COX18, GPS2, SMCHD1, ZNF845, PUS10, GMIP, HSPA6, LRRC8B, SERPINB2, PRICKLE4, KIF2A, RBP7, MARCKSL1, CASP2, ZNF684, PPWD1

Column: pcbi.1010761.s009.xlsx-Epi_GEMs-V3832
Genes (41): IFI30, GTF2H2C, NADK, CNOT4, WDFY1, ZNF296, TARS3, KIF13A, TNKS2, BMP2K, CXCL3, URGCP, SLC2A13, SMPDL3A, CRCP, ELL2, SNN, PHKA2, TAF3, FCHSD1, C2, AJM1, GAPVD1, S1PR3, IL1RAP, SENP1, SYNE3, PHKB, ATXN3, FUT7, CYP2R1, LEPR, VSIG1, RAPGEF3, ATF2, RPAP2, CBFA2T2, SLC38A10, STEAP4, TK1, NUDT7

Column: pcbi.1010761.s009.xlsx-Epi_GEMs-V3833
Genes (46): ZHX3, JSRP1, H4C3, ALDH1A3, ABCB1, PRCP, IRF9, GGT5, ERCC6L2, ZRANB1, RAB33A, SC5D, EME2, ZNF117, METTL16, ARL5B, PBX4, NR2F1, SRGAP3, SH2B1, SP2, RESF1, DNMT3A, PCDH12, PFKFB4, TET3, DHFR2, CST7, ETV6, TOP3B, PDS5B, RFESD, PMCH, LRIG2, HELB, KIDINS220, ZNF570, GAS6, ZBED6, ADM, GAB3, RABL2A, CIPC, MSC, HACE1, SULT1A1

Column: pcbi.1010761.s009.xlsx-Epi_GEMs-V3834
Genes (47): PIK3C2B, AGFG1, ANKDD1A, PHF2, PIGN, ITPR1, CCNA2, RNF169, OLFM2, RAB21, FOXJ2, TIGD7, ZNF181, TFE3, SLC16A3, AGTPBP1, ACSL1, MZB1, CEMIP2, MTO1, GIMAP5, ANKS3, MSI2, ZNF354B, BTAF1, MMP2, NINL, SLC37A3, OTUD5, SWAP70, THSD1, WBP2NL, MAPRE2, ABCB7, NHLRC4, GSTP1, FAM43A, APOM, JSRP1, TRIM41, LPAR2, ADARB1, FAM13C, XBP1, TRAPPC5, CLOCK, RERE

Column: pcbi.1010761.s009.xlsx-Epi_GEMs-V3835
Genes (43): COLEC12, PIGG, KCTD13, ELMOD3, PLA2G2A, SGMS2, EMILIN1, ZC3H7A, GSTM3, CNOT4, ZNF302, MDM2, DUSP16, LYPLAL1, PXN, ZNF615, SCAMP4, ANKHD1, CDK5RAP1, CDC14A, OTUD7B, STAB1, AGAP6, TRAFD1, LRRC8C, LYRM9, WRN, TCOF1, IGF1, JDP2, R3HDM1, IFIT2, NBPF15, USPL1, NCOR2, MTA2, ST3GAL5, LYN, RALGAPA2, GDAP2, CALML3, SCAPER, PDE7B

Column: pcbi.1010761.s009.xlsx-Epi_GEMs-V3836
Genes (42): HAUS3, IVL, CA13, RNF138, COG5, F3, GALNT7, MMP19, RAPGEF2, LYRM9, EED, STAC3, EBF1, BRD9, HIP1, ZNF347, GZF1, CBLB, HLX, ZBTB43, RASSF3, TTC38, IL13RA2, ZBTB2, CIPC, STRADB, TRRAP, MRI1, RORA, RDH10, TSPAN7, CTHRC1, UCN, BMP2K, MOB1B, UBXN2B, TMEM164, SMG7, SIMC1, FHIP2A, BANK1, HELZ

Column: pcbi.1010761.s009.xlsx-Epi_GEMs-V3837
Genes (43): ZNF776, NUDT19, SNX27, SYK, TSGA10, PLOD2, PARD6B, CLEC4A, GPR146, TAS2R4, CENPB, BAZ2B, TNFSF4, TCEANC2, TFPI2, NFAT5, MAU2, PTMA, AHR, MCTP2, PUM2, FAM13B, TSLIG3B, DHRS9, TACC3, GCLC, CST3, SLC38A7, KIAA0513, NOL10, LRRK2, FAM8A1, ANO6, RIN2, ARL4C, PGAP6, DOK3, B4GALT5, SLF2, CXCL9, RBM48, SLC36A4, SLC5A3

Column: pcbi.1010761.s009.xlsx-Epi_GEMs-V3838
Genes (43): PANK4, GGA3, TSLIG3C, POLG2, MADD, PDS5A, PROSER1, YBX3, PTPN12, USP12, NBPF20, LENG8, SRRT, TGFBI, FPR1, CCDC88A, DYSF, PLCG1, CCNT1, AHR, OSGEPL1, ZNF142, CFD, KCTD21, EXOC6, SELP, CKB, CRTC3, KLRK1, KAT6B, TOM1, CLDN3, KRT15, GSPT2, CEBPA, ANKRD27, NFX1, PYGL, KRT80, FBXO9, PPP4R3B, ZNF518B, OSTM1

Column: pcbi.1010761.s009.xlsx-Epi_GEMs-V3839
Genes (48): SEL1L3, RAB11FIP4, ADAM17, PIGB, RPS6KC1, SLC26A11, ODAD3, POLH, SPOCK2, MACIR, TCFL5, WDR59, EXOSC6, BCDIN3D, NSG1, ABCA7, MT1G, MBOAT7, GNLY, PPP6R3, RFX7, FZD3, SPTY2D1, AFTPH, UBR4, RASGRP4, CSNK1G3, NBPF10, RLF, ESM1, NLK, CEP170, ZNF234, MYL2, ZNF544, POU3F1, MTUS1, RASA1, KSR1, NUDT19, SCEL, ZNF502, ELL, PRIMPOL, PABPC1L, SLC4A8, SESN2, SERPINB13

Column: pcbi.1010761.s009.xlsx-Epi_GEMs-V3840
Genes (44): ZNF267, SMG5, RPS29, CD14, MYSM1, RNF38, SYNM, RESF1, JDP2, PSMA6, IL13RA2, CUTC, ZNF786, CREB5, ITGA10, XRRA1, RRAGB, EPS8, NBAS, IGFBP6, FCER1G, LY96, MAP4K5, KCNG1, SYTL3, PPWD1, LRIF1, MXD1, CTSC, WASHC1, FAM193B, HHAT, BAZ2B, ABCC10, PCDH17, PTAFR, SEC24C, SLC16A3, C19orf47, COL5A2, TOP2B, ZNF562, AHCYL2, PTAR1

Column: pcbi.1010761.s009.xlsx-Epi_GEMs-V3841
Genes (42): CYGB, CCDC7, MTSS1, ABCD4, ZSCAN18, ANGPT2, CAPN15, C3orf38, SERPINB9, ZYG11B, H2AX, CAPS, ZNF277, LCORL, SEL1L, FMNL3, DNAJA4, BTN3A3, EMP2, PTGR3, HSPA1B, MAP3K3, ABCD2, LYRM9, DGKH, SLC38A9, KIR3DL1, PIAS3, TCEAL9, LY75, ATF7IP2, PNPLA2, CATSPER2, PLCG2, SIN3A, ENGASE, NEIL1, ELK3, NUAK2, FSD1, MDM2, CTCF

Column: pcbi.1010761.s009.xlsx-Epi_GEMs-V3842
Genes (42): RAPGEF2, PRPF3, ZNF302, NUPR1, MAL2, MCOLN2, GADD45B, IPMK, SYCE1L, TBP, MYSM1, SPON2, CD300C, LTC4S, CCDC170, R3HDM1, NUFIP2, SFRP4, TMEM63A, JOSD1, ZNF552, DENND3, RUNDC1, KLF9, MCM3, LIN37, PCNX1, KCNJ8, SLC25A42, OSBPL11, KLF5, BTBD9, HERC2, PTAFR, ZNF778, DHX40, CLDN15, TNFAIP3, TINAGL1, PCBP3, MED13L, KLF7

Column: pcbi.1010761.s009.xlsx-Epi_GEMs-V3843
Genes (41): IL1RAP, DAPK2, ZNF155, METTL3, RAB12, SPTLC2, NOMO3, WWC3, UBN2, C2, NPW, MAP3K10, STAU2, ABCA4, RHOB, LAMP5, CD300A, IGFBP4, NBPF12, IGF2R, KIAA0825, TMEM181, FOXN2, SMIM43, KLHL25, CDK10, SWSAP1, CARF, C11orf96, SP4, PCIF1, TACC3, CTSD, CHIC1, INTS1, PLAG1, SPAST, UBXN2B, IGFBP7, CORO7, CLEC4E
